Paper: PMC10917043
Source: Rummagene, which extracts columns of genes from supplementary tables. Genes are given as human symbols even where the study used another organism, and not in the table's order.

Column: ALZ-20-1250-s001.xlsx-Top_Genes_-_Males_Bl-S7_Top_Gene_Associations_with_Baseline_Memory_Among_Males
Genes (142): BTF3L4, OR7C1, KLHL41, SOST, TACR3, CCDC74B, MTCH1, CD37, TRIM15, SLCO2B1, CC2D2A, VPS16, ZNF695, AMER3, KMT2D, RPTOR, UNC5B, RAG2, IL17RD, ARRDC4, SELENOF, RNASEL, RPL24, SAR1A, WDR24, ZNF599, GATB, KASH5, ZNF71, PDCL3, ADPRS, YOD1, RSBN1L, PRKAG1, DDN, SNCA, GARIN4, TMCO5A, RAB12, C3, PSMA3, HACD1, IGFN1, ERRFI1, PLEKHA7, SPINK14, SSC4D, CC2D1B, SPC25, MS4A2, PFKL, CXADR, BBS5, CEBPG, CREBRF, TEAD2, SPINK6, PLCB1, ZFAND5, FBXW9, BRDT, ATP7B, PAK2, SCGB1A1, C14orf180, LDHA, KDM8, RAG1, ORC1, APOLD1, ARID4A, HMHB1, RPL26, WSB2, PDIA6, LMO7, UGT2B4, ARL14EPL, RYK, FOXRED1, THNSL2, IL37, PCDHB5, ARAP3, H1-0, AADACL4, ZFYVE9, ANKRD17, C1QTNF1, GRIN1, NPFFR1, AKAP19, NOMO1, NCOA3, SDF2, C1orf94, NR2E1, NME2, FGFRL1, GJA9, ADAD2, ZHX2, KRTAP4-12, QTMAN, ARIH1, LTK, RECQL, DKKL1, CCT7, BMP5, DHRS7B, WT1, KRTAP6-1, HSD17B12, SORCS2, CDR2, TMEM60, CSTF1, ERMAP, DDIT4L, VAPA, PCED1B, ZNF626, KBTBD2, PSMC5, ZFP1, HIF3A, CHRNB4, TTC7A, RAB42, SNRNP35, SAP30, MEX3C, USP35, GLRX, FZD2, OR7A5, FAT3, GOLGA8A, TYSND1, DNAH6, TMEM163

Column: ALZ-20-1250-s001.xlsx-Top_Genes_-_Females_Bl-S8_Top_Gene_Associations_with_Baseline_Memory_Among_Females
Genes (134): RNF43, FAM76B, CCDC170, CFHR4, COPG1, ARMC8, SLC9A4, RPGRIP1, PLEKHM2, TRIP12, BEST2, KNCN, BCO1, MRPL28, KREMEN1, PHYKPL, GPHA2, PLXNA2, SLC25A46, MCL1, SLC36A1, KIF13B, IL38, PPP1R15A, CCDC54, PICALM, EHD1, RGMA, PTPRK, HTR2B, WNT2, JMJD7-PLA2G4B, TAS2R1, SELENOP, OR1S1, YWHAG, SUPT5H, GRM7, MAPK1, MAP1LC3A, CELA1, FASTKD2, MOCS2, PYCR1, GPR37L1, GPR68, KIN, PSMD14, KCNJ5, TGM4, FAM161B, NME9, TANGO2, HOXB13, MTRF1, AADACL2, SAAL1, E2F2, SEMA4C, SEPHS2, USPL1, AP2M1, CAVIN1, ALG12, AHDC1, CSTA, GULP1, MEI4, CREBL2, TMEM38B, IL20RB, FMO1, FBXW9, PSMD1, VAPA, ENTPD5, CSNK1G2, ZNF714, IQGAP2, NDUFA3, ASCL2, KIF22, MDH1B, ASB15, ITM2B, MUC8, YPEL2, CEP57, VPS18, ARL2, KIAA0825, CIITA, JMJD7, CASP7, GJB6, BECN1, LRRN1, C2orf72, HERPUD2, ZNF746, KCNH7, ZNF430, SLC37A1, MS4A1, ABCA9, MORN1, TUSC3, GPA33, TPSD1, ZBED4, ALKBH8, VSX2, CLEC19A, ANXA13, SI, LMOD2, MLF2, DENND6B, ENSA, CENPQ, ZNF665, C6orf120, AARS2, SLC22A9, ABCF3, COQ6, SMARCAL1, SOX9, PSD3, C1orf216, STX6, EIPR1, ZC3H12C, HUS1B

Column: ALZ-20-1250-s001.xlsx-Top_Genes_-_Interaction_Bl-S9_Top_Gene_Associations_with_a_Sex-Interaction_on_Baseline_Memory
Genes (98): AMBP, PRRT4, WDR46, IGSF9B, RNASE7, TIMCC, ZNF626, TACR3, BRSK1, PCYOX1, PCGF1, WT1, SORCS2, BBS5, C2orf42, GCM1, DNAH6, KRTAP1-3, IL6, ACTL6A, ANKRD23, NMUR2, SAP30, KRTAP6-1, ADCY7, IL36B, MRPL47, CORO2B, AP2M1, MYH9, KRTAP4-11, RNF207, ADPRS, KNCN, THAP5, SAMD9, RPS6KC1, TOM1, IL36RN, NUMB, SNRPG, TRAM1, PHKB, IPO11, QTMAN, CCSER1, SLC35D3, AMER3, LMAN2, ZNF665, ZNF816-ZNF321P, ANKRD39, ZNF695, SMARCB1, NEUROG2, RSBN1L, KCNJ1, KBTBD2, LCN2, GPR148, SEC22C, FOLH1, WSB1, CD37, MKRN1, KCNH7, RYK, CNNM3, SLC26A7, GPATCH4, MACROH2A1, HIF3A, SPC25, RSPH4A, RNASEL, MEX3C, SEMA4C, CLMP, KPNA5, SLC30A5, OR2W3, SGF29, STAC3, TDO2, PBXIP1, NDUFB5, IL38, STK17B, AARS2, KRTAP4-12, RWDD1, ZUP1, TIA1, ANXA13, RPL26, KDM8, DNAH7, KIF2A

Column: ALZ-20-1250-s001.xlsx-Top_Genes_-_Males_Dec-S10_Top_Gene_Associations_with_Memory_Decline_Among_Males
Genes (153): ANKRD33, ZNF430, B9D1, CD2AP, PTPRE, PAX7, C16orf46, SOBP, RABEP1, HEXB, KLHL42, MOK, LGALS1, DUSP8, PITX3, AVP, GEN1, PARM1, DPH6, ASIC2, CLNS1A, NR2E1, HIVEP1, ZNF184, PPP1R36, ENKUR, C2orf66, COL6A6, TMEM40, ZNF195, TRAF3IP3, CD33, PTPN23, WIZ, CHD3, PDXP, SCAP, PIK3R4, LAMP5, ZNF121, GPD1, RSF1, RBFOX3, WDR20, ZBTB6, CADPS2, ENHO, NOB1, PSG5, ZNF426, WASF3, RCL1, ZBTB17, CCDC141, TAPT1, TTC24, CNTNAP4, DNPH1, SHARPIN, MPZL3, KCNAB3, FOLR2, ZHX1-C8orf76, OR6C1, ZNF391, MEPE, ART1, TNFRSF14, ZNF691, EPN2, DBT, HSP90AA1, DYNC1LI1, DQX1, ASIC1, CSRP3, QTGAL, BRAF, SPEN, CRISP2, TRIM14, PGM5, COA1, EAPP, AQP11, DDX39A, VAPA, TRAPPC1, ULBP3, MEAK7, RNF182, IL33, LILRB4, TMEM38A, SLC30A1, SORBS2, AKAP8, PPP1R26, TRMT13, GNAI2, TCEA3, OR6C2, SMC6, ZNF547, DYNC1H1, ERMAP, PABPN1, FAT3, EXOC1, DPH5, CCDC142, TOMM20L, DRC11L, SLC35A3, SLC71A1, MTMR14, SLC35B2, RBM39, ALX1, SMARCD1, TACC1, IQGAP3, GRIFIN, VDR, RFC4, LRRC39, TNN, APLP2, FCGR3A, RAPGEF6, SAR1A, DHTKD1, BHLHE41, LGR6, PJVK, SCIMP, RAET1G, ARFIP1, CD34, KRTAP13-2, THNSL1, BSG, AKAP13, MANSC4, ZNF839, PPIL6, TMEM252, THBS1, MEF2A, TPGS1, SRSF4, ANKRD12, AKAP8L

Column: ALZ-20-1250-s001.xlsx-Top_Genes_-_Females_Dec-S11_Top_Gene_Associations_with_Memory_Decline_Among_Females
Genes (148): PARVA, ARHGAP27, ACADS, PHACTR4, HRNR, TPD52, PICALM, TMEM106B, SLC38A9, MRPL33, SCIN, APOC3, PCDH7, SLX4IP, FAM25C, NECTIN4, ROPN1, BSDC1, PLEKHA7, GHRH, OR4C6, MINK1, CTSF, MIEF2, SCN3A, KDM2B, CSRP3, ADAMTS7, CAVIN1, PTPRS, PMF1-BGLAP, DCAF6, TAF5L, ABCB1, PPP2R5D, ZBTB24, ITGAX, CTSD, TAGLN2, CCDC125, P4HB, ZFTA, MISP, BCL9L, FGF12, TTC39A, KCNK15, FIS1, IFNA8, SNTG2, AHI1, PLA2R1, RIC1, RTN3, PMF1, SIN3B, BLZF1, FOXK2, RNF11, CXXC1, RNF19B, CDPF1, EFS, ZNF740, TTC22, AARSD1, C17orf107, TTC27, RGS14, SLC25A44, UQCRB, NOTCH4, CEP350, SNF8, PLAAT5, ADGRL4, CNN2, IGF1R, IFI35, DOP1A, PGM3, RNF34, SEMA4D, SLC25A10, NTSR2, H3-3A, GPATCH8, TEPSIN, ZNF317, CHST6, FOXA1, CCDC66, TMEM212, TRPV4, ATP5MJ, MAFG, AP3S2, SAMD3, MEA1, HLA-DQB1, APOA1, MAP2K2, FBXL17, WFDC2, CD2AP, IDH3A, SLC37A4, MCRIP1, MICAL1, SORCS3, RCC1, CHD7, CD33, MPC2, DROSHA, KBTBD4, WFDC12, RUNDC3B, TMEM167B, E2F8, NPC1L1, DCHS1, MIPOL1, ARL17B, DNAH5, VAT1, SLC35F6, DOCK1, CDK7, TOP6BL, SLCO4A1, KLHDC3, PLEKHM1, ARL11, BSX, DEGS1, RPL27, SHISA3, NR1D1, CAMKK2, LRRC37A, C1orf185, NOSIP, DCT, TAF10, LHX9, PPP1R27, RPS25

Column: ALZ-20-1250-s001.xlsx-Top_Genes_-_Interaction_Dec-S12_Top_Gene_Associations_with_a_Sex-Interaction_on_Memory_Decline
Genes (143): NOP14, HECTD3, GPD1, KRTAP4-4, TUBB6, SCAP, IL1RAP, HAX1, EIF4E, RAB3GAP2, MPC2, MAFG, CNTNAP4, DNAI4, CD63, MASTL, KIF3B, PRPF4, IRF7, TMEM219, RNASE12, SNX4, PBOV1, MRAS, CHTF18, TLCD3B, PPP1R36, ZBTB25, ZNF699, HAVCR2, SMARCD1, CHN1, GNAS, NUBPL, BICRA, GYPE, AHI1, SLC26A6, ABCB1, OR7E24, NEBL, ZNF559-ZNF177, DDX21, FOLR2, CCAR1, NANOGNB, SNX1, GEN1, C15orf61, FBXL4, SEMA4D, TOX4, MRPS33, ARL16, ZNF559, PTPN23, STOX1, C3, RAD23B, TCF3, TAF10, NOMO1, DEGS1, CEMIP2, PARM1, INPP5D, TNN, IL21R, BCAT2, CA13, ZBTB1, ARMH1, SAMD4A, CTSD, CHDH, KCNA10, DOC2A, ASIC1, LATS2, LEO1, TMEM11, ETFBKMT, CLEC2A, TUBG2, GPR39, CLSTN2, MSLN, MMADHC, ERICH4, DYNC1I1, ZNF266, ZNF582, NABP1, DCAF6, LPGAT1, SUPT3H, CADPS2, SLC25A10, SCAF8, ALX1, SPMIP10, RABIF, DBNDD2, ANKRD37, MZT1, EHD4, PDXP, RCN2, TSHZ3, SMC6, KIAA0040, PARP4, PTPRE, ANKRD12, SKIC2, TAOK2, QKI, PLOD3, TTC13, ADAMTS7, ASXL1, TAS2R38, RBM39, KCTD13, CERS5, RAET1G, RCAN1, RBFOX3, FOLH1, NUAK2, ZHX1, ZMIZ2, ZNF177, CNOT3, BRAF, C22orf23, IQCH, HERC2, ANO3, CHD3, RPL27, OR52M1, POU3F2
